Paper: PMC6408483
Gene lists read by software from the paper's tables and supplementary files (Rummagene). Names were converted to human gene symbols, whatever the organism studied; row order is not kept.

Column: 41598_2019_40571_MOESM3_ESM.xlsx-Supp_Table_2-Unnamed_1
Caption: associated with cancer phenotypes were identified in the study and reference group (Supplementary Table **3**)  Supplementary Table 3
Genes (26): ALDOB ATM BRCA2 BRIP1 EHBP1 ERCC5 FGFR3 FGFR4 LZTR1 MLH1 MRE11 MSH2 MSH6 MUTYH PMS2 POLH POLK PRSS1 PTCH2 PTPRJ RAD51C RAD51D RAD54B SLC67A1 SPINK1 TEK

Column: 41598_2019_40571_MOESM4_ESM.xlsx-Supp_Table_3-Unnamed_11; 41598_2019_40571_MOESM4_ESM.xlsx-Supp_Table_3-Unnamed_12
Caption: patients, including 13 (12.5%) CRC patients and 10 (18.2%) gynecologic cancer patients (Supplementary Table **4**)  Supplementary Table 4
Genes (16): ATM BAP1 BRCA1 BRCA2 FANCA IDH1 IDH2 MLH1 MSH6 MUTYH NF1 PMS2 SMARCA4 STK11 TP53 TSC1

Column: 41598_2019_40571_MOESM2_ESM.xlsx-工作表1-Unnamed_1
Caption: associated with non-oncogenic phenotypes were first analyzed by comparing with ACMG secondary findings (SF v**2**)  Supplementary Table 2
Genes (16): APOB ATP7B BRCA1 BRCA2 DSP FBN1 GLA KCNH2 LDLR MLH1 MSH2 MSH6 MUTYH MYBPC3 SCN5A TNNT2

Column: 41598_2019_Article_40571.nxml--Gene
Caption: phenotypes were identified in the study and reference group (Supplementary Table 3). The top **1**  In-house filtering for cancer-associated genetic variantsFGFR4PTPRJPRSS1SLC22A18EHBP1RAD54BMLH1TEKMSH6
Genes (9): EHBP1 FGFR4 MLH1 MSH6 PRSS1 PTPRJ RAD54B SLC67A1 TEK

Column: 41598_2019_40571_MOESM5_ESM.xlsx-03246011anno_TRUE-Unnamed_20
Caption: for stage III CRC patients in adjuvant setting. This case is the patient number **5**  Supplementary Table 5
Genes (57): AKT1 ALK APC ATM BRCA1 BRCA2 CCND1 CCNE1 CD274 CD44 CDH1 CDK4 CDKN2A DCUN1D1 DNMT3A EGFR ERBB3 ERBB4 FBXW7 FGFR1 FGFR2 FGFR3 FGFR4 FLT3 GAS6 GATA3 HRAS IFITM1 IGF1R IL6 KDR KIT KRAS MCL1 MDM2 MDM4 MSH2 NF1 NF2 NOTCH1 PDCD1LG2 PIK3CA PIK3R1 PNP PPARG PTCH1 RAC1 RB1 RET RPS6KB1 SMARCB1 SRC STK11 TERT TP53 TSC1 WT1
